Paper: PMC11914771
Gene lists read by software from the paper's tables and supplementary files (Rummagene). Names were converted to human gene symbols, whatever the organism studied; row order is not kept.

Column: mmc3.xlsx-Supplementary_Table_14-Unnamed_4
Genes (1761): C6orf89 WWOX SVIL ZNF888 TGFB2 TENT5A VGF BPHL HGF NARF SDF2 TGFB3 TUBA1A RIC1 CADPS2 FNDC3B RPL28 CEP112 RAB4A CA12 SRPX2 TMA7 CAPN2 TRMT6 DHX35 DRGX TDO2 ZFTRAF1 RTTN BTBD6 KIAA0513 TRIM9 SPATA33 JDP2 CCDC51 TSSC4 TMEM222 HCLS1 INTS3 CAPS KIF2C PPP1CB CD82 TMEM260 TRPV2 SLC4A8 ADGRE1 SF3B1 APOL3 ERAL1 NLK LIMA1 SAP130 POC1B BCS1L MAST3 TRNP1 PLPPR2 HLTF KYNU JMJD1C EDEM3 OSBPL1A PLXNB3 VASH1 RSU1 MIOS PLK2 LHFPL2 WDR77 MITF PQBP1 RNF112 GEM GOLT1B ESD BIN1 HBEGF PRMT9 CTSC RGMB SETD2 FER1L6 SLC39A8 TMEM47 GREM1 EIF4E2 KIAA1586 NABP1 THBS1 CIZ1 COL6A2 BLTP3A NUP155 CTNNA1 NDUFA7 SLC25A39 HCAR2 SLC52A2 MLST8 TNFRSF10D FAM161B SGCD DERPC CTBS UNC119 PKM SEMA3C DBNDD2 SERTM2 WDR59 CCL2 CYP26B1 TP53INP1 COL5A1 CSAD SMAD4 TEAD3 TNPO3 PLCD1 SPARC AIDA KRT15 ITGB3BP SEC11A HEG1 MARCHF2 LTBR MTR CSNK2B NMT1 DCLK1 ACSL1 BCLAF1 FBL ADAMTS5 NDNF MRPS22 WDTC1 POLD4 MLH1 PTX3 CHN1 IL1R1 KIF26B ARHGAP22 AZI2 EIF3I NRIP3 ADK NDP CRBN KIF13A MCF2L ZNF804A PALM2AKAP2 COL1A1 DKK1 AGAP1 TTI1 STAT3 LARP4 USP48 METTL26 CD74 JAM2 COL5A2 PAX6 DUSP6 RPL12 AQP9 CLN6 SIGLEC9 COBLL1 KLHL15 MPPE1 ZNF595 SAE1 KLF5 C17orf100 SYNE2 VAV3 TXNIP EPS15L1 GAS1 USP53 HNRNPUL1 RMI1 CTSK POLDIP3 DICER1 AFF3 TNC H2BC12 SMARCD3 CTPS1 TNPO1 GBP1 FOSB MAD2L1BP CENPP F2RL1 ID2 TPM1 DOCK1 STC2 PTCD3 KCTD4 TPCN1 ASL DIP2C CNN2 GYG1 LRRC1 NQO1 ADCY3 UQCRB MSRA CENPT SNX9 TDRP SCG5 TMA16 HTRA1 SEMA4B PHKA1 ANKRD37 MRPS33 CELF2 SUCLA2 TMEM200A UNC5B NONO FMN1 HNRNPA2B1 TM4SF19 PPP2R2A PDP1 GRID1 GPNMB TGIF2LX ZMYM3 TMF1 HAUS2 PAPOLA HLA-DRB1 RRAS2 CCPG1 PNKP TNPO2 ZNF7 NUSAP1 C2CD5 TP53 OXLD1 ZNF649 DCAF7 G6PC3 RNF130 POLR1B ZNF692 CHPF2 PRR3 ALPK2 AOPEP TNFAIP6 FXR1 ACOT8 ENO1 SH3BP2 PUS7L SATB1 PIR PPIG OGFOD2 ZNF385A SPANXB1 EHD1 RNF144B FLOT2 SENP7 HYOU1 ASPH STK26 FAM124A MCAM FADS2 NRROS PCDHB2 DPH2 CCNDBP1 SLC2A1 HNRNPH1 GINS3 ABCB7 BOC EEF1A1 POLR2I ARF5 UCHL1 HBP1 PCDHGA2 HLA-A FKTN UBA3 ILK TTC31 ADGRL1 KIFC1 ITGB5 RARB ZNF79 KCNMB4 SMAD6 MAP2 DNTTIP1 ITM2B CTNNB1 GMPR TP53BP2 TMCO6 PLD6 PTPRJ NME6 TMEM45A ABRACL EIF4G1 DOCK2 OPTN ARHGAP19 LPCAT4 MTCH2 TEDC2 AFAP1 XPO1 FOXO3 PEX26 NID2 STRAP AGFG2 PORCN RASSF8 RGS3 TNFRSF21 LETMD1 NKIRAS2 RELCH NAA38 FOXP4 CEP78 GCNT3 SLC35D2 FOXC2 LOXL3 IGF1R GPRC5A EIF5A SMPD4 PRRC1 SLC12A8 HLA-DRB5 SLC35F4 PLSCR4 MACROH2A1 TMEM237 S1PR2 TRIT1 XXYLT1 SGCE DNAJB1 RAC1 LRRC37A2 ERCC1 RACGAP1 USF2 KICS2 TBCC TFPI2 FGF1 CBX1 SAMD5 SKIDA1 NAV1 KLF17 SH3D19 TUBGCP2 PEDS1 MLPH METAP2 TPP1 LARP6 EPB41L2 NFE2L1 SMARCD2 CFI KCTD6 U2SURP ARLN CROCC ZSCAN2 MBD5 HOXD11 METTL13 PCDH7 DCAF6 LHPP CHMP2A CSRNP1 MYLIP CBFA2T2 RSRP1 KIFC2 RBBP8 ING3 AKR1C3 SESN3 CCDC47 SMAD9 GORASP1 PBRM1 CYRIB PRR13 OPN3 NBEA RIC8A TYK2 CIBAR1 SLC26A6 BCL7A TFAP2A EREG ARHGEF39 DCBLD2 EIF3E ABCD4 FLCN WDR1 SPAG4 CALD1 TMEM158 FAXC PDZRN3 PASK ZBTB42 PGM3 SNAP47 ZMIZ2 TEDC1 GIMAP2 PFKM MOB1A SERPIND1 RP1 TDP1 EEF1D CPNE2 RNF167 FAM76A LEMD2 RDM1 COLGALT1 MYO19 ISL2 PCGF2 CDH2 ADAM10 MARCHF3 ZNF85 USP18 TAOK3 HDAC8 PABPC4 MTFR1L ANK3 KREMEN1 TMEM192 NUDCD1 PNRC1 RIOX2 SPRY2 RPL8 FSTL1 THAP7 ACOX2 UQCC5 RUNX1 SIX1 SH2D4A CCDC121 GDF15 HSP90B1 KCND1 ABCD3 MAPKAP1 STXBP6 SYNRG PGAM5 TRIM59 SLC37A2 CWC15 MGLL TMEM273 CMKLR2 TFG RABL3 ARMCX2 CNGA3 PGBD1 PFKFB3 ZNF532 CNN1 CDK4 OAF ARMC9 VEPH1 PANK2 PPP4R3B RAB43 HAGH BLOC1S1 HOMER2 PTCHD4 SLC25A45 APH1B NCOA3 PRC1 PCSK5 VPS26A WWC2 QSOX1 MAP3K8 CREM ARPP19 PDIA3 CAVIN4 PCDHGA9 ING4 AARS1 ABCE1 CTNNBIP1 EGLN3 UTP11 MBNL1 TRIM16 TPI1 FNIP1 PSME3IP1 EIF2AK3 AVL9 AKR1B1 PRXL2A EIF3K STC1 BRD1 HAPLN3 DGKG FTSJ1 TFPI NPAS2 ROBO1 RNF217 PHACTR2 SLC16A3 DLAT SERPINH1 AHSA1 LIF CHST7 PDLIM5 KHDRBS3 VAX2 IAH1 TGIF1 CCT8 CDCA8 RGS9 ARF3 C9orf85 CSPG4 WIZ IGSF8 PAMR1 CDC42BPA P2RY8 RNF144A POLR3C RAB5IF DPP7 ERCC6 PCDHB13 NEGR1 CLASP1 PCDHB5 GTF2H4 GPS1 SLC35B3 MTMR11 TRAF4 VPS28 RPL31 LRP6 HSPA5 SSBP1 CYB561D1 BNIP3 TMPRSS15 DNAJC11 LTBP3 FAM193B TMEM134 ARID5A GPR162 PNLIPRP3 BOD1L1 SPPL2A PDE4A OSBPL8 NDUFA5 IPO9 LOXL2 CLUH TMOD2 NUP88 MAP2K1 RPL36A NDST1 ALDH1L2 PML RUBCN HSPA12A ANKZF1 ZNF26 CCDC14 HES7 ZMYND11 PPA2 PDIA4 PTPRN ZNF264 GSTO1 RAB24 FAN1 IGF2BP3 SPDL1 FHIP2B BLK RNF24 OASL HLX FZD2 EIF3H SPATC1L TLR4 WIPF1 LMCD1 EHMT2 DNAJC6 DRC4 BTBD3 HTATSF1 TBC1D9B PPP2CA MAPK8IP3 NUDT11 RIPOR3 ACP5 SFR1 PCBP4 ATP5MJ SPAST FMNL2 HOXB3 WASHC2C MT1E ZNF414 ENAH PECAM1 PHYHIP CA9 CRACR2B CARD19 TMEM14C NACC2 C6orf62 LRRFIP1 SBSN ATP6V0A1 ERN1 TOP3B MCM8 CSNK1E MCPH1 ADAM17 DENND5A IFI44L TRIM37 GAP43 TNIP3 KLC1 ACTR10 NEXN BNC2 NAMPT RPL27A PSMD13 LYPLA1 NEDD8 VNN1 KIF21B MYO18A DDIT4 ALKBH2 DMXL1 KLHDC8B ARID1B KDM5B KANSL1 USP35 LDHA ACOT7 BRI3 PREPL HADHB MT1X TNS1 A4GALT PRR16 ENOX2 PITX1 NKX3-2 MAP4K4 HES1 EVI2A UQCC2 ABCB8 TBKBP1 LAMB3 CDC40 COL16A1 MSI2 IMP4 NAPG CORO2B USP40 SLC20A2 SH3BGR FAM219A SOX9 MAGOHB ACBD4 ZNF225 BLTP2 FAM50B FOSL1 ADGRG1 CEND1 THOC6 MYO5A SGK1 ATOH8 ST13 BMPR2 DOCK6 NEK7 PLOD2 CPNE1 NBPF3 PSMC3 BEST3 SLC12A6 ZNF398 ZC4H2 PSPC1 SEMA6D PLAUR AGAP3 EZH2 NCBP3 DACT1 GKAP1 MGAT4B ATP6AP2 NDRG4 GABRA3 WNT5A MLH3 NCEH1 FILIP1L ANKRD27 HEXIM1 PHC2 TLCD2 FAM89B PLCD3 ATG9A IL18R1 C9orf78 PHEX ADAT2 HMGB1 PHLDB2 PPP1R21 ZNRD2 ZCCHC8 BEND7 TCF7 NSL1 FDPS ULK1 OPHN1 SOX13 DTWD1 SSC5D SPTLC3 SCNM1 KDM4B ISL1 FLNB INHBE DCUN1D1 GABBR1 DCAF5 FBXO44 RPL30 THOC5 SHISA5 SLFN5 VILL IGFBP3 POLD1 SLC6A8 RTN4RL2 FERMT2 VIM MBOAT1 IARS1 PHKB NFKBIB RXFP2 LTBP2 ULBP1 FKBP15 MRAS TJAP1 HSPA4L BCL2L2 SEMA6B RMP64 ADAMTS9 STEAP1 CCNG1 RIGI KLF2 NT5E MSH3 CDK12 E2F8 POU2F2 TCERG1 PPP1R14C MFGE8 PLEKHA1 ABTB3 LSM14B SRPK1 DMAC2 NDUFB5 PIGQ ANKRD29 DPP9 HHIPL2 IFT88 HYKK PPP2R5E CRYZ RBMX PLCB1 PPARGC1B TOR4A GFPT2 PLSCR1 SPOP DDIT3 SLC1A3 KIAA1549L DPH6 CISD2 PKP3 MXD4 AIP RNF181 LTAP1 FOXN3 QPRT SIN3B CUL7 ADGRL2 RPS19 PTEN SLC30A6 STAT1 SNRPD2 CYRIA BRME1 CHKB TMEM38B IPO5 CDC16 CORO1A TMEM209 RBPMS IFT172 USP6NL NOL8 ANAPC13 SKP2 FOXL1 BLCAP ZNF395 GNAI1 PRCP WDR13 C2orf72 TEX30 RBM39 PCDHB12 CES1 FGF2 NPIPB15 LZTS3 TENT5B AHI1 DEPP1 CAB39L COQ8B PCDHB7 PPFIBP2 RAPH1 B4GALNT1 HOXD9 DDX39B KLHDC3 ZBTB18 FASTKD1 CAV1 KRT78 FAM222B BEX3 CEP41 DDX46 MDGA1 RUMY2 GOLGA2 LMO7 CTNS PCYT1A TNS2 ATAD3B SERPINB2 RRAGD MSH6 RFX8 MAEA CALM1 IL7R UBA5 CERT1 KMT2C CSF1 PIM3 PPIP5K2 KLC4 TLE5 SPCS2 ANXA2 CXADR UNC13B EML1 CAMKMT CCDC122 TMEM86A OGFRL1 ZFX PAFAH1B1 PHF12 MAPKAPK2 SELL COMMD9 BTBD19 DDX56 ZNF503 POR SLC7A6 NAA60 SLC9A9 PKIG CSTB TRIML2 ESS2 MCM3AP PAPPA2 PHB1 RER1 PIK3CD KCTD2 SCML1 PLEKHF2 PSMA1 CLMN GCNT2 CDK2AP1 NAA15 CCDC126 DEDD2 PTPRM CPEB1 MARK1 ASAH1 ATP6V0D2 CLDN7 FAM89A PARP6 PRMT1 IGFL3 ACADVL ARL17A CCNE2 HPCAL1 KIAA1217 TRIM47 ZSWIM7 ELOVL5 ZNF519 CSF1R RAB7A PIK3IP1 PEAK1 NASP WNT3 ADRA1B ALDH4A1 IGFBP6 ZDHHC13 HDAC7 CSDC2 AK4 CSRP1 UBE3B TAX1BP1 ADGRA2 ADA PAM PRSS35 GCOM1 PLCB3 LAMB2 VPS13D EYA4 ANKRD13A MCTP1 LGALS3BP TGFB1I1 TUBE1 GDNF BCAR1 NFIC TMEM54 PRMT6 GTF2IRD1 PIP5KL1 ANAPC5 DRAM2 ARHGAP28 ANKH GINS4 PSMD11 GANC MAP1A RPSA CALCB ZNF92 CSTF1 ATP5F1C PTPRN2 TMEM255A MMS22L HSPB1 CIITA IGSF9B CNBP CEMIP2 FLNC MGST1 SERPINB4 LEPR CYBC1 SUGP2 TRIO HCN2 CGB8 ZNF273 LENG8 RNF145 KCTD20 NPEPPS C1orf226 YWHAH PRSS53 HS1BP3 PTAR1 DUSP8 CDC7 HK2 STX3 GSDMB NLRP12 PRP4K FAM13A H3C11 OGDH PIGS ULBP2 CSDE1 AIRIM ATXN2 CLDND1 ITPK1 FARP1 PDXDC1 PCDHB16 ME2 HIVEP3 H6PD TRAF6 YLPM1 CD300C HMGA2 CD68 CDK5RAP1 GNL1 PALMD S1PR1 OXR1 SEPTIN2 ZNF432 STK32C MAGED2 RPS16 LRATD2 SPP1 HPS1 CEMIP VLDLR TICRR VWA5A DGKZ PCOLCE2 RBMS3 GPX4 BRPF1 NYAP1 NSMCE4A IDH1 HDGF DST DAW1 TAF9 PLAGL1 RBFOX2 ROS1 DCAF4 ACSM5 H2AC6 ZNF48 CD24 ZNF341 NBL1 DIRAS1 FAIM JARID2 FRMD6 KHSRP DDAH1 ODC1 EIF4E3 FBXO31 CENPK TNFRSF12A RBIS MYH9 SLC25A22 AKAP8L ACP7 ODF2L CTSL FEZ1 NSRP1 SPMIP1 SAXO6 MCM3 DENND1B PRMT5 ETS1 BAIAP2 NPC1 RHOC SEMA3B PNMA2 EBP CAPZB GALNT12 CFAP68 TMEM41B NUP58 ZNF639 GDF5 FANCI ZKSCAN3 AREL1 ILRUN TRMT2A ACSL4 GFM1 CLK3 REXO5 SELPLG AP2A2 ACSL3 HIGD1A CHPT1 XKR3 LRIG1 PCOLCE LUC7L DEDD WDR41 CAV2 EXOC5 ERMARD ASNS MPZL1 RAB39A BOLA3 VCP OCIAD1 NFIA NUDT14 MESD PPP1R7 RAB34 PCDHB9 BEX2 MANBA TADA2B CCDC88A ACTG1 SYTL2 MRRF SRI STK25 EDC4 CARMIL1 EVI5 CAST TASOR2 CD164 E2F5 MPDZ AP2M1 POMGNT1 DIRAS3 DCTN2 RIF1 ZCCHC10 CERS2 CREBRF KHNYN MILR1 GBE1 TAF1 ZNF365 SUGCT YKT6 ASPHD2 PHF8 F3 GALE PPP2R2B BCAS3 CHST11 LEF1 ATP2B1 ANKLE2 P4HB IMPDH1 CD2 EPB41L1 EPS8 CDK13 FRYL KLHL2 UBE2K CAPN5 NOG ZNF678 GTPBP2 MTARC2 UPP1 GALNT6 CD46 TSPAN9 EMC1 EVC SMAP2 RPAP3 SIRT1 TLX2 CD9 LGMN SLC29A1 RPGRIP1L ZNF462 MLLT10 MYO5B SH2B1 CTNND1 USP54 CUL1 MARCKS DNAAF4 SEC16A CCNL1 CCIN CDK8 EDIL3 NES NDUFA10 MKLN1 INPP5K BRF1 IER3 SEMA3A CLEC16A SORBS1 G3BP1 NCKAP5L MYO7B ANKRD9 TM2D3 STRIP2 EVI2B EEIG1 TOM1L1 BCL3 CMSS1 ST3GAL1 FIBCD1 SEC61A1 MTA1 ALG13 ADAM19 LAMA5 HLA-DMB CDC25B ZNF451 PRDM1 SIM1 BLVRB DBNL FAM114A2 CKLF HEXIM2 ITGBL1 OLFML3 GNB2 NGLY1 SPOCK1 RNMT EXOSC2 PHB2 TNIK ALDOC KCTD17 FBN1 CEP170 SNF8 ETFA FLNA EVI5L FRMD3 GRK6 BNIP3L EVC2 CCDC80 GNPDA1 MFSD2A MFAP4 RAPGEF1 PCDHB14 LAT NEK8 TMCC2 P3H2 POP1 PLEKHJ1 SYNCRIP ELP5 SNX12 CHD3 TPP2 TGFBR2 SPEG AKT1 CDC73 HS3ST3B1 NTN4 DYNC1H1 PUS1 NRP1 NUP35 SSH2 ABTB1 P4HA1 PJA2 PEX10 GCNT1 FANCD2 IFI30 CDIN1 C1orf53 ZNF428 PCDHB10 MATN3 SLC43A2 GFUS GLIPR2 STAC PTPRR NDRG1 MT1F NKAIN3 DONSON LHX1 WDR53 EXT2 CD6 FMO4 LOX DPYSL4 LCP1 UAP1L1 INF2 FBXO32 UBE2I TRPC4 ZBTB43 C1QTNF6 CASP7 RBM6 PAQR3 FEZF1 ITK EIF4G3 SFSWAP MPRIP H1-2 ARPC1B DMKN GPR3 IL21R ARMC10 NR2F2 FAT1 ERCC2 RAB3IP DHRS7 ST6GALNAC6 BACC1 PRSS12 SLC3A2 GADD45B PLEKHG4B PLD3 IFFO2 TIGD4 PTRH2 AKR1B10 TSHZ2 ITGA7 PLXNA2 TMEM38A SYNE1 FDFT1 CSMD2 BTN3A1 RPL22 PIERCE1 ACTB HMGA1 UBE2F EPHA5 TNFRSF9 ZBTB7B RGS17 SPRY4 SLC1A5 GTF3A TPM4 COL15A1 GNAZ OSTM1 PCDHGB2 EI24 HTT PCYT1B MCTP2 NDUFAF6 DOCK7 PCK2 UNC50 PRUNE1 SLC7A11 PUF60 MCFD2 NFATC3 CLU TUBB2A FPGS DNAJC21 PHGDH ERFE CTHRC1 TP53INP2 TGFBI CAMK2D TNFAIP1 ATXN1 SS18 MTHFD1L KCNK2 RAB5B SLCO1B3 MT2A NKIRAS1 KCNG1 PPARA BEND6 ZBED11 INTS7 NMRAL1 EDN1 ZNF816 KAZN CFAP58 RTN4 ASXL1 MARK3 AHCY PPARGC1A PDE8A PRIM2 PI3 SQSTM1 TMEM100 NCOA1 PPP4R3A ZFYVE28 STRN DOK3 SMKR1 TNFAIP2 LAMB1 FOXO4 ST7L TDRD3 TGM2 CIMAP3 PTK2B CD151 JPT2 CD274 SOX4 EDEM2 NRG1 ARRDC4 TMBIM6 WSB1 OBSL1 SP140 MYZAP PCSK4 FGFBP1 FAM8A1 CD63 GBP2 CDH24 NR2C2 TNFRSF1B WDCP PWWP2B CSF3 CDC14B ENPP2 SRC SORBS2 FOXRED2 ZDHHC3 SLC16A12 SSBP2 MRPS18A ID3 WASF1 UBTF IL11 SEL1L3 COX4I1 ARMC8 HPSE SLC66A3 ZFAND6 ADCY8 BCAT2 SBDS VIPAS39 PLCL2 ABHD5 COL8A1 ARHGEF40 CYFIP2 C14orf132 EHHADH CBFB MAN2A2 ZDHHC18 TMEM255B NCBP2 FAIM2 WIPI1 TAFAZZIN CERS6 OLIG2 CCN1 TNFRSF1A ETNK1 SERTAD4 LUM ZFYVE27 ADAMTS1 PXK VDR PXN PREX1 ARC TCF25 POU2F1 COPE SASH1 FASN NFIX SRGAP2 NDUFC1 METTL25 ERCC6L ZNF641 SPTBN1 CACNB3 SPRING1 SNX5 HNRNPA3 ECE1 FAM117A ASAH2 CEP85 NCKAP1L ARTN ETV4 BPTF MOK MED6 DPH1 CXXC5 MYBL2 PRKCD PLTP NRN1 ZBTB1 CDH4 WARS1 MTMR2 PCDHGB7 COX10 SIPA1L2 EIF4A1 BAG2 BDNF DSN1 PCDHA10 CNTNAP1 DAXX SLC43A3 U2AF1 MORN1 FAT4 ITPKB TFAP2C PSMC1 RAD17 RPL13 RNF38 NACA RALGDS LAT2 FOXD1 MMP1 ZFYVE19 NOTCH4 TRIM2 ARMC6 ATAD5 ASAH2B CDK3 BAMBI COL1A2 LONRF1 SUPT6H ATP6V1H RIN3 HLA-DRA NCAPH MTCH1 PER3 MAT2B HSPG2 TGFBR1 TXN2 ARFGEF2 PINLYP DUSP1 ASS1 ZNF101 NUAK2 PRRT3 ANXA6 PRPF8 CUTC TMEM131L SMIM15 OSGIN1 LRRC27 HDAC9 ARMH4 DENND1A YPEL3 RAB27B ATL1 RHOA CHD2 ESRRA CNIH3 TXNL4B EFTUD2

Column: mmc3.xlsx-Supplementary_Table_17-Supplementary_Table_17_APTR-sh_DEG_overlaped_TargetScan_website_prediected_miR-6434-5p_target
Genes (170): SYNCRIP MLPH RPGRIP1L G6PC3 SPRY4 FKBP15 DSN1 MRRF ZNF639 HBEGF EPB41L1 OGDH BEST3 ITGB5 COBLL1 MAT2B ARC CEP41 PREPL ARF3 FEZ1 ACADVL USP18 PLSCR1 EIF4A1 LMO7 DCTN2 SERPIND1 NFIX NCAPH SKP2 ELP5 SLC29A1 YWHAH MCTP1 HPCAL1 PTRH2 LEF1 CD82 FBXO44 SLFN5 EEIG1 VGF STRIP2 CELF2 CSRNP1 TNIK TOR4A HSPA5 BAIAP2 SLC43A3 DDAH1 KLF2 LYPLA1 SNAP47 NDUFA5 SMAP2 CYFIP2 FBXO31 DENND1A HNRNPUL1 IFT88 DDIT3 DAW1 THAP7 SPOCK1 PTAR1 EVC PPARA G3BP1 NKIRAS2 HPS1 NAMPT ZNF7 RRAGD CDC73 C2orf72 TMEM200A TMBIM6 CIITA UAP1L1 GFM1 OXLD1 SLC52A2 CEND1 EXOC5 CSF3 FMN1 SLC7A6 RNF181 ARPC1B SPATC1L C9orf85 GDNF HSPA12A MAST3 TPCN1 NEGR1 FAM114A2 MAGOHB TPP1 SEMA3A RAPH1 STRAP ZDHHC18 MPZL1 CSF1 VDR GPRC5A WWOX TRMT2A MDGA1 TDRP PRRC1 RPL12 MCF2L WNT5A ZNF451 ARHGEF39 RNF24 METTL13 BCAS3 POU2F1 AIP SQSTM1 FOSB STAT3 LETMD1 CENPP CHST11 ODC1 SLC6A8 FLNC SLC20A2 ARHGAP28 TCF7 PPARGC1B AGAP3 IFI44L PNMA2 TGM2 ARHGAP22 MKLN1 ERCC1 FXR1 PRR13 OAF NFATC3 DPYSL4 PPFIBP2 SLC1A3 HYOU1 COL8A1 CLUH ZDHHC13 EHD1 CORO2B COX10 CADPS2 IMP4 MAD2L1BP GTPBP2 TMEM38B ZNF79 ASPH PPIP5K2 ADAT2 ADAMTS5 RAB5B FOXRED2
